Paper: PMC4309443
Gene lists read by software from the paper's tables and supplementary files (Rummagene). Names were converted to human gene symbols, whatever the organism studied; row order is not kept.

Column: ncomms7011-s1.pdf-0-Unnamed_0
Caption: Supplementary InformationSupplementary Figures 1-8, Supplementary Tables 1-3, Supplementary Methods and Supplementary Reference
Genes (16): TAF4, TAF1, TAF10, TAF7, TBP, TAF9, TAF5, TAF2, TAF13, TAF8, TAF9B, TAF3, TAF11, TAF12, TAF6, TAF4B

Column: ncomms7011-s1.pdf-1-Unnamed_0
Caption: Supplementary InformationSupplementary Figures 1-8, Supplementary Tables 1-3, Supplementary Methods and Supplementary Reference
Genes (6): TAF8, TAF4, TAF9, TAF10, TAF6, TAF5

Column: ncomms7011-s1.pdf-1-Unnamed_5
Caption: Supplementary InformationSupplementary Figures 1-8, Supplementary Tables 1-3, Supplementary Methods and Supplementary Reference
Genes (7): TAF2, TAF8, TAF10, TAF4, TAF5, TAF6, TAF9
